Paper: PMC7947930
Source: Rummagene, which extracts columns of genes from supplementary tables. Genes are given as human symbols even where the study used another organism, and not in the table's order.

Column: Table_1.xls-uniCox-id
Caption: green-yellow module, and showed that 476 genes were significantly related to overall survival ( **Table S1**)  Click here for additional data file
Genes (461): TPST1 IGFBP4 FNBP1 ZNF532 DNM1 MYO5B LRRCC1 ESRP1 CAVIN1 CAV2 FSTL3 HEY2 OLFM1 UBE2E2 MACIR MAMLD1 MAGEH1 GJA1 PTPN13 TRIM31 NEURL1B LLGL2 S100A14 HTRA1 GLT8D2 IFT172 TM4SF18 PEX7 ADAMTS1 ADGRL4 CCN1 C1GALT1 PCDH18 PGAP4 CCDC3 THBS1 MS4A14 LPAR5 LRIG3 CD36 DIO2 AP1M2 CCDC102B SH3RF3 CLMP GALM CAV1 ENDOG CLIC4 CCDC68 KLF5 FZD5 DDR2 OLFML3 CRISPLD1 CASP6 TPD52 MFSD6 TACC1 FBN1 SERPINI1 IGFBP6 CALML4 FOXA1 CYYR1 KIF16B MBOAT1 PLOD2 PRLR ITGBL1 ARMCX2 CDS1 CDH11 CSRP2 GOT1 HEY1 TBC1D9 AGPAT4 RNF217 ENOX1 NUAK1 SOCS6 LPAR1 ZNF423 GAS1 BNC2 TMEM45B PXDN TIMP3 PRR15L SLC25A15 MFAP2 GFPT1 SNCAIP CHSY3 GSDME SYT11 BSPRY OLFML1 RILPL1 PMM2 MANSC1 TMEM255A EBF1 SLC35A3 KCNN2 PCDH17 RFLNB NREP LTBP1 BACH2 SLC26A11 SRGAP2C ST6GALNAC3 FJX1 PDGFC CRIM1 RAB11FIP4 PRR15 ANKS4B FBXL7 STEAP4 RSPH1 HDHD3 GNG11 CLDN12 KCNE3 PRKAR2B VASN FGF7 HOXA10 DACT1 EFEMP2 CLEC14A THSD7A ECM2 F2RL1 TSPAN15 TIMP2 SOX7 GBGT1 PDGFRB RDX ST3GAL1 RRAGD LPIN2 CHST15 SLC12A2 CALHM2 DPYSL3 POGLUT2 EMILIN1 DECR1 VMP1 TCF4 RBMS1 VGLL3 CYC1 TSHZ3 SDC2 LAMA2 NEDD4 MAGED2 GUCY1A2 ATP8B2 TWIST1 MYO6 SGPP2 SOX17 VIM JAZF1 TMEM47 C1orf116 KLHL5 ECSCR AOX1 LAMB1 DPYSL2 NXN HSPG2 RASL12 AGR3 DCN ADAMTS3 SFRP2 COL15A1 IL1R1 GUCY1A1 MYADM ZNF331 LDLRAD3 GFUS SUGCT SGMS1 ACBD5 TPRN PEAR1 THBD SPAG1 NID2 UBE2Q2 RHOJ IGFBP7 PRSS23 ELOVL6 CCDC80 IRS1 WWC3 SLC45A4 TIMP1 COL18A1 PTHLH PLAT LAMC1 COMTD1 P3H1 CXCL12 GYPC EGR2 PLXDC2 GLIS2 CHN1 CALD1 GRHL2 ELF3 SPIRE1 PTPRM FZD2 MATN3 MCU GNL3 TUBB6 MEF2C CSGALNACT1 LTBP2 CSPG4 ENO2 PLTP COL6A2 MYH10 MOXD1 EDNRA NHSL3 HHEX CHMP4C PKD2 GSR SGIP1 BICC1 FMO2 PRKD1 TMEM54 SERPINE2 HEG1 KATNAL1 SH3BP5 BCL2L15 PLPPR4 PRELID2 B3GNT3 NDP HDGFL3 PJA1 LRP12 COMP PALLD SV2A EID2B CRACR2B PCSK5 SLC33A2 HOXD8 DNAJA4 FN1 LAMB2 FAM162B ACVR1C GPR35 TMEM171 ARHGAP32 TSPAN13 TTC7B KRTCAP3 OLFML2B OLFML2A VCAN TUSC3 COL4A1 CHST7 PGCKA1 ADGRA2 GPX7 MYCT1 ANGPTL2 C1R SPARCL1 COL4A2 GPAT2 HSPA2 CXADR C1orf216 PLXDC1 JCAD PNMA2 PPARG TRPS1 C3 CLEC1A C1orf53 NAPRT LSAMP RSPO3 PHC1 CDH5 LOXL1 KCNJ8 ACKR1 AHNAK2 ASPN SIPA1L2 ARLN PIP5K1B EID3 NAT14 EBPL TGFBI TMPRSS2 TC2N SOX9 PAM ITGA5 RHBDL2 CYP1B1 GUCY1B1 FRMD6 PPP1R1B GADD45B GASK1B DBN1 BNIP3 NDN FRK ZNF670 DKK3 PTGR2 INAVA LRRC32 FSTL1 SPESP1 EMCN ST6GALNAC5 SERPINF1 HOXA13 MCAM DAB2 TOR4A IRF2BPL EFS IGDCC4 TCEAL9 DENND5A IGF1R NR4A3 MFAP5 CYP2J2 C1orf54 NES AMIGO2 IDH2 AEBP1 SLC24A3 MXRA8 TRIM6 COL8A1 HOOK1 PDGFRL EFEMP1 TENM4 GRTP1 ANXA4 DSP PLSCR4 NXF3 NR3C1 H2BC21 TNC SACS LGALS1 MYL6B FBLN2 SH3RF1 EGFLAM BNIP2 FGF2 TAFA5 CCN2 CD93 GJC1 CHRDL2 C8orf48 STON1 SPOCK1 CD248 GXYLT2 PLEKHA7 CH25H MGAT4B OCLN ZNF521 EPDR1 CORO2A PTPN3 RAI14 TGFB1I1 COLEC12 TTLL12 LBH C11orf96 PCOLCE ISLR LPL PLS1 PLPP3 LAMA5 GABARAPL1 SPON1 MAL2 FERMT2 ROBO1 RAPGEFL1 COL8A2 BCKDHB RAB31 TSPAN8 MAP3K7CL LACTB2 STK39 BGN ITPR1 CYTL1 C6orf136 EYA1 ADGRF5 SPARC C3orf80 RUNDC3B RGL1 L3HYPDH CNRIP1 TUBA1A MYO5C GLIPR1 S1PR1 SELENOM PLEKHO1 STOM UQCRC1 NPTX2 INTS6L MCC SH2D4A

Column: fonc-11-554779.nxml--Gene_symbol
Caption: the multivariate Cox regression analysis was applied further. Finally, we identified five genes ( **Table 1**)  The multivariate Cox regression analysisARHGAP32KLF5MAMLD1MATN3NES
Genes (5): MATN3 MAMLD1 KLF5 NES ARHGAP32
